Paper: PMC4263607
Source: Rummagene, which extracts columns of genes from supplementary tables. Genes are given as human symbols even where the study used another organism, and not in the table's order.

Column: pone.0114696.s001.docx-2-Gene_symbol
Caption: an in-house web tool (www.primerXL.org). The sequence of the primers can be found in **Table S1 in S1 File**  Supporting tables. S1 Table, RT-qPCR primers. S2 Table, Comparison of genotyping data on amplified DNA (A) and non-amplified DNA (NA) for 18 SNPs in 31 NB cell lines. S3 Table, Stratified survival analysis of all the SNP. S4 Table, multivariate cox proportional hazards analysis (overall survival data). S5 Table, multivariate proportional hazards analysis (event-free survival data). S6 Table, CASP8 SNPD302H and age at diagnosis. S7 Table, CASP8 SNPD302H association with Stage 4 and MYCN status.(DOCX)  Click here for additional data file
Genes (12): YWHAQ, CDKN1A, ARHGAP24, MDM4, CD44, CCNG1, MDM2, ATM, CSE1L, PPP2R2B, CDKN1B, KDR
